Paper: PMC9348936
Source: Rummagene, which extracts columns of genes from supplementary tables. Genes are given as human symbols even where the study used another organism, and not in the table's order.

Column: BMRI2022-5328192.nxml--Gene_name
Caption: with a degree > 10 were identified as hub genes (see Figure 3(d)). As **Table 2**  Top 10 genes in the PPI network ranked by degree methodESM1MMP9CXCL1CXCL10CCL20CXCL5SPP1IL11MMP3IL36G
Genes (10): CCL20 CXCL1 CXCL10 CXCL5 ESM1 IL11 IL36G MMP3 MMP9 SPP1
